Paper: PMC12830521
Gene lists read by software from the paper's tables and supplementary files (Rummagene). Names were converted to human gene symbols, whatever the organism studied; row order is not kept.

Column: 12672_2025_3647_MOESM3_ESM.csv--id
Genes (24): TAGAP, FYB1, GPR171, PTGER4, CD6, LDHB, IL7R, PIK3IP1, TOB1, EMB, KLRB1, IKZF1, SARAF, CD96, BCL11B, TCF7, CCND3, LEPROTL1, BTG1, IKZF3, EEIG1, ZFP36L2, RPSA, PBXIP1
